Gene lists read by software from the paper's tables and supplementary files (Rummagene). Names were converted to human gene symbols, whatever the organism studied; row order is not kept.

Genes (78): AHR AP3D1 ARNT ATP10A ATXN7 BTAF1 C19orf81 CARM1 CCNC CDKN1B CIC CNOT4 CTDSPL2 CUL5 CYRIA DAPK3 DET1 DNAJC24 DPH1 DUSP1 ERF FOSL2 FRYL GATA6 GCH1 HPRT1 INAFM1 IRF2 JUND KAT6A KEAP1 KLF6 MADCAM1 MAP2K7 MAPKAPK2 MED10 MED12 MED15 MED23 MED24 MLLT1 MNT MYL6 NANOS3 NEUROG2 NF1 OGFR PAWR PDCD10 PPP4R2 PPP4R3A PRAG1 PSENEN PTEN PTPN14 QTRT2 RNF7 ROCK1 ROCK2 RUNX2 SGF29 SMAD4 SUPT20H TADA1 TADA2B TAF11 TAF5L TAF6L TAOK1 TIPRL TPM1 TPT1 TRIM28 TSC1 TSC2 USP22 WDFY3 ZNF592
Column: elife-18970-supp1.xlsx-Summary_of_hits_by_STARS_scores-Unnamed_0
Caption: 2, or (2) a STARS score (Doench et al., 2016) of at least 5 (**Supplementary file 1**)  Genome scale CRISPR-Cas9 screens in CALU1, HCC364, and NCIH1299 cells.For each sgRNA, the average log2 fold-change (LFC) between drug-treated samples and Day 0 samples is shown. The hits from each screen, as determined by LFC or by STARS score, are also summarized.DOI: http://dx.doi.org/10.7554/eLife.18970.025

Genes (46): ATXN7 BTAF1 CDKN1B CIC CNOT4 CTDSPL2 DAPK3 DNAJC24 DPH1 DPH2 DUSP1 ERF GATA6 INSM2 IRF2 KAT6A KEAP1 MAPKAPK2 MED10 MED12 MED15 MED23 MED24 MLLT1 MNT MYL6 NF1 PAWR PDCD10 PPP4R2 PTEN RHOA RNF7 ROCK1 ROCK2 SGF29 SUPT20H TADA1 TADA2B TADA3 TAF11 TAF5L TIPRL TSC1 TSC2 USP22
Column: elife-18970-supp1.xlsx-Summary_of_hits_by_LFC-Unnamed_0

Genes (13): G6PD GCLC GCLM KEAP1 ME1 MTHFD2 NFE2L2 NQO1 PGD SHMT1 SHMT2 TALDO1 TKT
Column: elife-18970.nxml--Gene
Caption: KEAP1NFE2L2GCLCGCLMHO1NQO1MRP1TKTTALDO1PGDMTHFD2ME1G6PDSHMT1SHMT2ACTIN

Paper: PMC5305212
